Paper: PMC11309600
Gene lists read by software from the paper's tables and supplementary files (Rummagene). Names were converted to human gene symbols, whatever the organism studied; row order is not kept.

Column: medi-102-e33121-s001.pdf-0-AIM2
Genes (7): NFKB1, NLRP12, CASP4, NLRP1, TNF, P2RX7, IFI16

Column: medi-102-e33121-s001.pdf-0-APP
Genes (7): RELA, NAIP, NFKB2, NLRP2, TNFAIP3, CASP7, IL18

Column: medi-102-e33121-s001.pdf-0-BCL2
Genes (7): SUGT1, NLRP3, CASP8, NFKBIA, IL1B, PANX1, TOLLIP

Column: medi-102-e33121-s001.pdf-0-BCL2L1
Genes (7): TXN, TLR1, NLRP6, PSTPIP1, NLRC4, CARD8, IL33R

Column: medi-102-e33121-s001.pdf-0-CASP1
Genes (7): TXNIP, NLRP7, HSP90AB1, PYCARD, MEFV, TLR7, NLRC5

Column: medi-102-e33121-s002.pdf-0-APP
Genes (5): NAIP, MEFV, TOLLIP, NLRC5, CARD8

Column: medi-102-e33121-s002.pdf-0-CASP1
Genes (5): PANX1, NFKB1, HSP90AB1, TXN, NLRP1

Column: medi-102-e33121-s002.pdf-0-CASP4
Genes (5): NFKB2, NLRP2, PYCARD, IFI16, TXNIP

Column: medi-102-e33121-s003.pdf-0-Gene
Genes (9): MEFV, CASP8, NLRC4, RELA, HSP90AB1, TXNIP, TXN, CASP7, NLRP6
